Paper: PMC8106840
Source: Rummagene, which extracts columns of genes from supplementary tables. Genes are given as human symbols even where the study used another organism, and not in the table's order.

Column: 12935_2021_Article_1941.nxml--Target
Caption: This review summarizes the role and possible mechanisms of exosomes in liver cancer (Table **1**)  Exosomal microRNA detected in HCC and clinical relevanceSMAD4, STAT6PAX2B4GALT3LPIN1PTENPBX3SP1
Genes (6): LPIN1, PTEN, SP1, PAX2, PBX3, B4GALT3
